Paper: PMC9425313
Gene lists read by software from the paper's tables and supplementary files (Rummagene). Names were converted to human gene symbols, whatever the organism studied; row order is not kept.

Column: 2021_279351_KOCK_TAB2_SUPPL.xlsx-Tab_Suppl-gene
Genes (27): ARID1A, CARD11, CD79B, CREBBP, CXCR4, EP300, EZH2, FOXO1, GNA13, ID3, IRF8, KMT2C, KMT2D, MEF2B, MYC, NOTCH1, NOTCH2, PIK3CD, PIM1, PRDM1, PTEN, SF3B1, SOCS1, TBL1XR1, TNFAIP3, TNFRSF14, TP53

Column: 2021_279351_KOCK_TAB2_SUPPL.xlsx-FL3B-gene
Genes (13): ARID1A, CARD11, FASLG, KMT2C, KMT2D, MEF2B, MYD88, NOTCH2, PIM1, TBL1XR1, TNFAIP3, TNFRSF14, TP53
